Paper: PMC7660134
Gene lists read by software from the paper's tables and supplementary files (Rummagene). Names were converted to human gene symbols, whatever the organism studied; row order is not kept.

Column: mmc2.xlsx-S9_OpenvsClosed_pulsedSILAC-Gene_names
Caption: from various cell types and tissues of origin, by RNA sequencing (RNA-seq) (Figure 1B; **Dataset S1**)  Document S2. Datasets S1–S16
Genes (696): AASDHPPT, ABCE1, ACAT1, ACIN1, ACLY, ACTB, ACTG1, ACTN1, ACTN4, ADAM10, ADAM8, ADAM9, ADD1, ADK, ADRM1, AHCY, AHNAK, AHR, AHSA1, AKR1B1, AKR1C1, AKR1C3, ALDH2, ALDH9A1, ALDOA, ANLN, ANXA1, ANXA3, ANXA4, ANXA5, ANXA6, ANXA7, AP2A1, AP2B1, APLP2, APP, ARCN1, ARF1, ARF4, ARHGDIA, ARHGEF16, ARL2, ARL6IP5, ARPC1B, ARPC2, ASNS, ATF6B, ATL3, ATP1A1, ATP1B1, ATP1B3, ATP5F1A, ATP5F1B, ATP5PO, ATP6V1E1, ATXN10, ATXN2L, AXL, B2M, BAG3, BAG6, BANF1, BASP1, BCAP31, BCL2L1, BID, BSG, BUB3, BUD31, C1QBP, CACYBP, CAD, CALD1, CALR, CANX, CAP1, CAPN1, CAPN2, CAPNS1, CAPZA1, CAPZA2, CAST, CAV1, CAVIN1, CAVIN3, CBR1, CCAR2, CCN1, CCN2, CCNB1, CCT2, CCT3, CCT4, CCT5, CCT6A, CCT7, CCT8, CD151, CD44, CD59, CD74, CDC20, CDC37, CDC42, CDK1, CDKN1A, CDV3, CEMIP, CFL1, CHMP5, CHTOP, CKAP4, CKAP5, CLIC1, CLIC4, CLPTM1, CLTA, CLTC, CNBP, CNN3, COL6A1, COPA, COPB1, COPB2, COPG1, COPS3, CORO1B, CORO1C, COX4I1, COXFA4, CPD, CPNE1, CPOX, CROCC, CRTAP, CS, CSDE1, CSE1L, CTNNA1, CTNNAL1, CTNNB1, CTSD, CTSZ, CYCS, CYFIP1, DARS1, DAZAP1, DDB1, DDOST, DDX17, DDX21, DDX3X, DDX5, DDX6, DENR, DHX9, DKK1, DLGAP5, DLST, DNAJA1, DNAJB1, DNAJC7, DNM2, DPP3, DPYSL2, DSP, DYNC1H1, EBF2, EDF1, EDIL3, EEF1D, EEF1G, EEF2, EGFR, EHD1, EHD2, EIF1, EIF2S1, EIF2S2, EIF3A, EIF3B, EIF3D, EIF3E, EIF3F, EIF3I, EIF3L, EIF4A1, EIF4G1, EIF4G2, EIF4H, EIF6, ELAVL1, ELOB, EML4, ENO1, EPHA2, EPRS1, EPS8L2, ERH, ERP44, EZR, FAM114A1, FAM3C, FARSA, FASN, FBLL1, FLII, FLNA, FLNB, FLNC, FLOT1, FN1, FOSL2, FTH1, FUBP1, FUS, FXR1, G3BP1, G3BP2, G6PD, GANAB, GAPDH, GART, GCN1, GDI2, GLO1, GLS, GNAI2, GNAS, GNB1, GNB2, GNS, GOLM1, GOSR1, GPI, GSN, GSTM3, GSTO1, GSTP1, GTF2I, GTSE1, H1-0, H1-10, H3C1, H4C1, HDGF, HK1, HLA-A, HLA-B, HLA-C, HMGA1, HNRNPA2B1, HNRNPA3, HNRNPC, HNRNPD, HNRNPH1, HNRNPK, HNRNPM, HNRNPR, HNRNPU, HNRNPUL1, HP1BP3, HPRT1, HSP90AA1, HSP90AB1, HSP90B1, HSPA1A, HSPA4, HSPA5, HSPA6, HSPA8, HSPA9, HSPB1, HSPD1, HSPE1, HSPH1, HTATSF1, HUWE1, HYOU1, IDH1, IFRD1, IGFBP4, IGFBP7, IK, ILF2, ILF3, ILK, IMPDH2, IPO7, IQGAP1, IRF2BP2, ITGA2, ITGA3, ITGA6, ITGB1, ITGB4, JPT1, JUP, KANK2, KHSRP, KIF11, KIF20A, KIF5B, KIFC1, KPNA2, KPNB1, KRT18, KTN1, L1CAM, LAMA5, LAMB3, LAMP2, LASP1, LDHA, LDHB, LGALS1, LGALS3, LGALS3BP, LMNA, LOXL2, LRPAP1, LRPPRC, LTA4H, MACROH2A1, MAGED1, MAGED2, MAP1B, MAP4, MAPRE1, MARCKS, MAT2A, MATR3, MBOAT7, MCM3, MCMBP, MDH1, MDH2, MDN1, MKI67, MMP14, MPLKIP, MRPS6, MSN, MT-CO2, MTHFD1, MTOR, MVP, MYADM, MYH9, MYL12B, MYL6, MYLK, MYO1C, MYOF, NAA10, NAMPT, NAP1L1, NASP, NCEH1, NDFIP1, NDRG1, NDUFA13, NDUFB11, NDUFS3, NDUFS6, NIBAN2, NOLC1, NOMO1, NONO, NOP53, NOSIP, NPC2, NPEPPS, NPM1, NRDC, NRP1, NUCB1, NUCLEOLIN, NUMA1, NUSAP1, OAT, OCIAD1, OGDH, OTUB1, P3H1, P4HA2, P4HB, PA2G4, PABPC1, PAFAH1B1, PALLD, PARK7, PARP4, PCBP1, PCNA, PDCD5, PDCD6IP, PDIA3, PDIA4, PDIA6, PDLIM1, PDLIM5, PEBP1, PEG10, PFN1, PGAM1, PGK1, PGM1, PHAX, PHB1, PHB2, PITRM1, PKM, PLAT, PLEC, PLIN3, PLS3, PML, PNMA2, PNPLA6, POLDIP3, PPIA, PPIB, PPIL1, PPM1G, PPP1CA, PPP1CB, PPP1R10, PPP2R1A, PPP2R5D, PPP3CA, PPP4C, PRDX1, PRDX2, PRDX3, PRDX6, PRKAR1A, PRKDC, PRNP, PRPF6, PRPF8, PSAP, PSMA1, PSMA4, PSMA6, PSMB7, PSMC1, PSMC2, PSMC3, PSMC5, PSMD2, PSMD3, PSME1, PSMG2, PTGES3, PTMA, PTPRJ, PUF60, PVR, PXN, PYGB, RAB10, RAB11B, RAB14, RAB1A, RAB1B, RAB2A, RAB5C, RAB7A, RAC1, RACK1, RAD21, RALB, RAP1B, RBBP7, RBM3, RBM4, RBMX, RGS10, RHOA, RIF1, RNH1, RPL10, RPL10A, RPL11, RPL12, RPL13, RPL13A, RPL14, RPL15, RPL17, RPL18, RPL18A, RPL19, RPL22, RPL23, RPL23A, RPL26, RPL27, RPL27A, RPL28, RPL29, RPL3, RPL30, RPL31, RPL34, RPL35, RPL35A, RPL36AL, RPL37A, RPL4, RPL5, RPL6, RPL7, RPL7A, RPL7L1, RPL8, RPL9, RPLP2, RPN1, RPN2, RPS10, RPS11, RPS13, RPS14, RPS15, RPS15A, RPS16, RPS18, RPS19, RPS2, RPS20, RPS21, RPS23, RPS25, RPS27, RPS28, RPS3, RPS3A, RPS4X, RPS5, RPS6, RPS7, RPS8, RPS9, RRAD, RRBP1, RTF2, RTN3, RTN4, RTRAF, S100A10, S100A11, S100A2, S100A6, SAFB, SBDS, SCAMP3, SDCBP, SEC23A, SEC24B, SEC61B, SERBP1, SERPINB1, SERPINB6, SERPINB9, SERPINE1, SERPINH1, SF3A1, SF3B1, SF3B2, SF3B6, SFN, SFPQ, SH3BGRL3, SH3PXD2A, SHMT2, SKP1, SLC16A3, SLC25A3, SLC25A6, SLC2A1, SLC35E1, SLC3A2, SLC4A1AP, SMAD3, SMARCA5, SMTN, SND1, SNRNP200, SNRNP70, SNRPD2, SNRPD3, SNX12, SON, SPAG9, SPINT2, SPTAN1, SPTBN1, SQSTM1, SRA1, SRP14, SRPK1, SRRM2, SRSF3, SRSF6, SRSF8, SRSF9, SRXN1, SSR1, STAU1, STIP1, STK38, STMN1, STOML2, STT3A, SUN2, SUPT16H, SURF4, TAGLN2, TALDO1, TAPBP, TARDBP, TARS1, TCEA1, TCEAL4, TCP1, TECR, TGM2, THBS1, THRAP3, TIMM8B, TK1, TKT, TLN1, TMBIM6, TMEM109, TMEM41B, TMPO, TNPO1, TOP1, TOP2A, TPI1, TPM4, TPR, TPX2, TRIM28, TRIP10, TRMT112, TUBA1B, TUBB2A, TUBB4B, TUFM, TWF2, TXNIP, TYMS, UBA1, UBAP2L, UBE2S, UBE2T, UBL5, UBR2, UHRF1, UNC13D, UPF1, USP14, USP5, USP9X, UTP18, UTS2, VAMP3, VAMP8, VAPA, VARS1, VASP, VCL, VCP, VDAC1, VIM, VPS35, WDR1, WDR6, XPO5, XRCC5, XRCC6, XRN2, YBX1, YBX3, YWHAB, YWHAE, YWHAQ, YWHAZ, ZC3H11A, ZFP36L2, ZFR, ZYX

Column: mmc2.xlsx-S11_RP_pulsedSILAC_iBAQ_frac-T_Gene_names
Caption: from various cell types and tissues of origin, by RNA sequencing (RNA-seq) (Figure 1B; **Dataset S1**)  Document S2. Datasets S1–S16
Genes (66): RPL10, RPL10A, RPL11, RPL12, RPL13, RPL13A, RPL14, RPL15, RPL17, RPL18, RPL18A, RPL19, RPL21, RPL22, RPL23, RPL23A, RPL24, RPL27, RPL27A, RPL28, RPL29, RPL3, RPL30, RPL31, RPL32, RPL34, RPL35, RPL35A, RPL36, RPL36AL, RPL37A, RPL38, RPL4, RPL5, RPL6, RPL7, RPL7A, RPL8, RPL9, RPLP2, RPS10, RPS11, RPS12, RPS13, RPS14, RPS15A, RPS16, RPS18, RPS19, RPS2, RPS20, RPS21, RPS23, RPS24, RPS25, RPS27, RPS27L, RPS28, RPS3, RPS3A, RPS4X, RPS5, RPS6, RPS7, RPS8, RPS9
